Paper: PMC7351787
Gene lists read by software from the paper's tables and supplementary files (Rummagene). Names were converted to human gene symbols, whatever the organism studied; row order is not kept.

Column: 41598_2020_Article_68224.nxml--Targets
Caption: and disease. Therefore, we searched the PDB database for the 3D structures of the **1**  Docking scores of the active ingredients of YZHG with their potential targetsCDK2GPTEHMT2STAT3JUNBRCA1TP53TNFCREB1CDK6
Genes (10): CDK2, TP53, CREB1, BRCA1, TNF, CDK6, JUN, STAT3, GPT, EHMT2

Column: 41598_2020_68224_MOESM1_ESM.docx-1-Target
Caption: Supplementary file1
Genes (42): ITPR3, LOXL2, TLR7, IFNL3, CDKN2A, SLC10A1, UBE2L3, HLA-DPB1, IFNAR2, ALDH2, IFNG, HLA-DQB2, GP1BA, EHMT2, TLR9, IL10, PNPLA3, IFNA2, RIGI, ALB, IFNGR1, HLA-A, IL10RB, IL6, HMGCR, TNF, GGT1, IFNAR1, GPT, NOD2, LOX, IFNA13, HP, HNF4A, TP53, IFNA8, PAEP, TCF19, IFNB1, IFNA1, AFP, HLA-DPA1
